Source: Rummagene, which extracts columns of genes from supplementary tables. Genes are given as human symbols even where the study used another organism, and not in the table's order.

Genes (77): ANO1 AQP1 ATP1B1 ATP2A1 ATP2B1 ATP5F1C ATP5MC3 ATP5PB ATP5PO ATP6V0A4 ATP6V1C1 CACNA1C CACNA1G CACNA1H CACNA1S CACNA2D1 CACNA2D2 CFTR CLCC1 CLCN2 CLIC4 GJA3 GJA8 GJB3 GJB4 GJB6 GJC1 GJD3 KCNAB1 KCNIP1 KCNJ2 KCNK1 KCNK6 KCNMA1 KCNN2 KCNN4 KCNQ4 KCNT1 KCTD12 MMGT1 NHERF2 RHBG RHCG SHROOM2 SLC11A2 SLC12A2 SLC12A4 SLC12A6 SLC12A8 SLC17A7 SLC20A1 SLC20A2 SLC24A3 SLC25A25 SLC25A37 SLC26A2 SLC30A2 SLC30A5 SLC30A7 SLC30A9 SLC39A9 SLC40A1 SLC4A11 SLC4A4 SLC4A7 SLC8A1 SLC8A3 SLC9A2 SLC9A7 TMEM38A TPCN1 TRPC7 TRPV1 TRPV2 TRPV4 TRPV5 VDAC1
Column: 12864_2014_6609_MOESM4_ESM.xlsx-Sheet1-Additional_File_4_Inorganic_ion_channels_and_transporters_identified_as_abundant_in_freshwater_FW_gill_and_or_abundant_in_seawater_SW_gill
Caption: in Entrez/NCBI Gene and GeneCard databases (see Methods). In total, we identified 59 and **4**  Additional file 4: Inorganic ion channels and transporters identified as abundant in freshwater (FW) gill and/or abundant in seawater (SW) gill. (XLSX 21 KB)

Paper: PMC4213501
